Paper: PMC9453680
Source: Rummagene, which extracts columns of genes from supplementary tables. Genes are given as human symbols even where the study used another organism, and not in the table's order.

Column: Table_2.XLSX-MT-vs-MC-diff-qval-0_05-FC-2_ge-gene_id
Caption: 12 samples and 525 differentially expressed genes (|log2FC| > 1 and Padj < 0.05; **Supplementary Table S2**)  The 525 differentially expressed genes in RNA-seq  Click here for additional data file
Genes (394): AADAC, ABCB5, ACOD1, ADAM8, ADAMTS4, ADAP2, ADGRG3, ADGRG4, ADGRG5, ADH1C, ADM2, ADORA2B, ADRA2A, AGMO, AKR1E2, ALDH1A1, ALDOB, ALPK3, AMIGO3, ANKRD33B, AOAH, ARID5A, ARL4C, B3GAT2, B3GNT2, B3GNT7, BATF3, BBOF1, BCHE, BCL2A1, BCL6, BHLHE22, BIN2, BMP3, BST1, C1QC, C1QL2, C1R, C1S, C2orf72, C3, C3AR1, C5AR1, C8A, CA12, CABLES1, CACNA1G, CALHM6, CAPN14, CBLN1, CCDC170, CCDC78, CCKBR, CCL19, CCL26, CCL4, CCR2, CD14, CD180, CD244, CD274, CD44, CD86, CDKN1A, CEBPB, CER1, CFAP73, CHRDL2, CHST13, CIMIP2A, CLCA1, CLDN18, CLDN2, CLEC17A, CLEC18B, CMPK2, CMTR1, COL9A3, CP, CRABP2, CSF2RA, CSF2RB, CSF3, CSF3R, CSMD1, CST7, CTHRC1, CTLA4, CUZD1, CXCL13, CXCL14, CXCR1, CYBB, CYP4A22, CYSLTR2, CYTH4, DCSTAMP, DHDH, DHX58, DIO2, DMBT1, DMRT3, DNAH7, DOCK2, DPYS, DRAM1, DRD5, DUSP4, DUSP6, DYNLRB2, ECM1, EDN2, EIF2AK2, ELFN1, EOMES, EPHA2, EPSTI1, ERICH3, ETV4, ETV7, EVI2A, EXOC3L1, F13A1, F3, FAH, FANCB, FCER1G, FCER2, FCGBP, FETUB, FGF19, FGG, FOXE3, FOXO6, FREM2, FYB1, G6PC1, GABRA1, GABRA5, GADD45G, GASK1A, GBP1, GBP7, GCH1, GCHFR, GDF15, GDF5, GIMAP1, GNA14, GPR132, GPR149, GPR171, GPR174, GPR18, GPR25, GPR78, GSDMA, GYS2, HCK, HELZ2, HGF, HPGD, HPS5, HPX, HSD3B7, HSPB9, IAPP, IFI27L2, IFIH1, IFIT5, IFITM1, IFITM3, IFITM5, IFNG, IKBKE, IKZF1, IL10, IL10RA, IL12RB1, IL13RA2, IL17A, IL17REL, IL18, IL18BP, IL18R1, IL18RAP, IL1B, IL1R2, IL20RA, IL22, IL22RA2, IL4I1, IL6, IL6R, IRF1, IRF5, IRF7, IRF9, IRX6, ISL2, ITGA4, ITIH2, KAZN, KCNA3, KCNE2, KIF17, KLB, KLHL10, KPNA7, LAG3, LBP, LCP1, LCP2, LITAF, LRG1, LRP8, LY6E, LY96, LYG2, LYN, MAP3K8, MARCO, MATN1, MIOX, MITD1, MLKL, MLXIPL, MMP1, MMP7, MMP9, MOV10, MSC, MST1, MTTP, MX1, MYBPC3, MYO1F, MYO1G, MYO3B, NAMPT, NCF2, NCF4, NCKAP1L, NFAM1, NINJ1, NIPAL2, NLRC5, NME1, NMI, NOS2, NPM3, NT5C1A, OASL, OCSTAMP, OTOG, P2RY6, PARP14, PARP9, PATL2, PCARE, PDCD1, PDCD1LG2, PI3, PIK3CD, PIK3R5, PIM1, PLA2G6, PLEK, PLEKHN1, PLGLB1, PLXDC1, PMAIP1, PML, PPM1J, PRAM1, PRDX1, PRMT2IP, PRR5, PSTPIP1, PSTPIP2, PTAFR, PTPRC, PTPRQ, PTX3, RASSF5, RBBP8NL, RGS16, RGS18, RHOG, RLN3, RNF152, RNF19B, RNF208, RNF213, RSAD2, S100A9, S100B, SAMD9L, SAMHD1, SAMSN1, SBNO2, SCNN1D, SCNN1G, SELE, SELP, SELPLG, SEPTIN12, SEPTIN4, SERPINB1, SERPING1, SFRP1, SFTPC, SH3TC2, SIGLEC1, SIRPA, SLA, SLBP, SLC13A2, SLC15A5, SLC1A6, SLC25A29, SLC28A3, SLC2A14, SLC2A6, SLC2A9, SLC36A1, SLC51B, SLC6A6, SLC7A3, SLC9A5, SLCO2A1, SLCO4C1, SMCHD1, SNTG1, SNX10, SOCS1, SOCS3, SPDYA, SPI1, STAT1, STEAP4, STING1, STOML1, STRA6, STX11, SUCNR1, SUSD3, SYPL1, SYT2, TAF4B, TAFA3, TAFA4, TAP1, TASL, TAT, TBX21, TCERG1L, TCF24, TFCP2L1, TFEC, TGM4, THEMIS2, TIFA, TMEM163, TMPRSS11D, TMPRSS4, TNFRSF18, TNFRSF6B, TNFSF13B, TNFSF8, TNIP3, TOGARAM2, TOPAZ1, TRAFD1, TRAK2, TRANK1, TREM2, TRIM58, TSPAN32, TTC38, TUBA4B, UBE2L6, UPK1B, USP18, USP35, VCAM1, VILL, VNN1, VPS37D, WDFY2, WNT7B, WNT9B, XKR9, ZNFX1
